Paper: PMC7101582
Gene lists read by software from the paper's tables and supplementary files (Rummagene). Names were converted to human gene symbols, whatever the organism studied; row order is not kept.

Column: 41385_2016_BFmi201584_MOESM449_ESM.doc-4-Antibody
Caption: chronic lung inflammation for potential internal anchors of AMΦ CD11b expression (gating strategy in **Supplementary Figure S1**)  Supplementary Information (DOC 7666 kb)
Genes (9): FUT4 SELL CD8A CD33 CD4 CD14 CD86 CXCR1 PTPRC
